Source: Rummagene, which extracts columns of genes from supplementary tables. Genes are given as human symbols even where the study used another organism, and not in the table's order.

Genes (36): ADAR, ATP6V0E1, C3AR1, CD300A, CD53, CHSY1, CXXC5, EGR1, FCGR3B, GBP1, GCH1, HLA-F, IFITM1, IGL, LRRFIP1, MAGED1, MT1H, MT1X, MT2A, MYD88, NUCLEOLIN, PDCD4, PIK3AP1, POU2AF1, PSMB9, SAMHD1, SELPLG, SQOR, TLDC2, TMT1A, TPD52, TRIM69, UBE2G1, UBE2J1, VAMP3, WSB1
Column: pone.0007892.s004.xls-DF_vs_DHF-Symbol
Caption: from the DAVID Bioinformatics Database at NIAID/NIH (http://david.abcc.ncifcrf.gov/) can be accessed in the Supplement **material S4**  The top 40 genes with the most significant p-values among the 1981 genes selected, for each of the four comparisons (D (DF+DHF) vs. ND, DF vs. ND, DHF vs. ND and DF vs DHF), along with fold change values, average signal intensity, and annotation from the DAVID Bioinformatics Database at NIAID/NIH (http://david.abcc.ncifcrf.gov/).(0.11 MB XLS)  Click here for additional data file

Genes (34): ARHGAP9, CD44, CD52, CD83, CRELD2, HDLBP, HLA-DPA1, HLA-DQB1, HSP90B1, ICAM3, KLRF1, MAGED1, MAN1A1, METTL9, PDIA4, PDIA6, PITPNC1, RFLNB, RPL35A, RPN2, RPS20, RPS27A, SEC23B, SMCHD1, SORL1, SPCS3, TARDBP, TDG, TMED2, TP53INP1, TRIM25, VAMP3, VOPP1, ZFP36L1
Column: pone.0007892.s004.xls-D_vs_ND-Symbol

Genes (34): ARHGAP15, BST2, BTG1, CD44, CD52, CD83, GLTP, HLA-E, IFI16, KLRB1, LBR, METTL9, NMI, PCBP2, PDCD4, PITPNC1, PLSCR1, PSMA4, RAB8A, RFLNB, RNF213, RPL35A, RPL36, RPS20, RPS27A, SAMD9L, SEC23B, SORL1, STARD7, TARDBP, TCF7, TRIM25, UBE2L6, XRN1
Column: pone.0007892.s004.xls-DF_vs_ND-Symbol

Genes (31): AP1S2, ARHGAP9, CD44, CD52, EGR1, ERLEC1, GMPPB, HLA-DPA1, HSP90B1, ICAM3, IGL, ITM2C, KLHL14, MAGED1, MAN1A1, MYDGF, PDIA4, PDIA6, PITPNC1, RFLNB, RPN2, SPCS3, SSR1, TDG, TMED2, TP53INP1, TPD52, TUBA1A, TXNDC15, VAMP3, ZFP36L1
Column: pone.0007892.s004.xls-DHF_vs_ND-Symbol

Paper: PMC2775946
